Paper: PMC8381633
Source: Rummagene, which extracts columns of genes from supplementary tables. Genes are given as human symbols even where the study used another organism, and not in the table's order.

Column: main.nxml--Gene
Caption: of LZTFL1, TMEM65, OAS1, DPP9, RAVER1and IFNAR2 were replicated in three cohort studies ( **Table 1**)  Differentially expressed genes in the lung cancer patient cohort of ONCOMINE databaseLZTFL1TMEM65OAS1DPP9RAVER1IFNAR2
Genes (6): DPP9, IFNAR2, LZTFL1, OAS1, RAVER1, TMEM65
